Paper: PMC5773645
Source: Rummagene, which extracts columns of genes from supplementary tables. Genes are given as human symbols even where the study used another organism, and not in the table's order.

Column: 204_2017_2065_MOESM3_ESM.xlsx-Table_S2-Unnamed_1
Caption: Supplementary material 3 (XLSX 16 kb)
Genes (89): ABRA, ACE2, ACTA1, ACTB, ANK1, ANK2, ARG2, ASPH, ATP1A2, ATP1B4, AVPR1A, B2M, BAX, CACNA1G, CACNA2D2, CALM1, CASP3, CASQ2, CAVIN4, CCN2, CKM, CORIN, COX6A2, DES, DMD, DUSP4, EDNRA, ERBB3, F11R, FAS, FHL2, GADD45A, GAPDH, GDF15, GJA5, GLS2, GPNMB, GPX1, HPRT1, HRC, IGFBP3, IRX4, JAK2, KCNH2, KCNJ2, KCNK3, KCNN2, KCNQ1, KLF5, KRT19, LDB3, LIF, MB, MYH6, MYH7, MYL2, MYL3, MYOM2, MYOT, NQO1, NRAP, NRG1, OXR1, PDK1, PDK4, PDLIM3, PGAM2, POSTN, PPP1R3A, PRDM16, PRKX, PYGM, RGCC, RPLP0, RYR2, SCN2B, SCN4B, SCN5A, SLC8A1, SPATA18, STC1, TCAP, THBS4, TNNI3, TNNT1, TPM1, TRPV1, UCP2, ZMAT3

Column: 204_2017_2065_MOESM3_ESM.xlsx-Table_S3-Unnamed_1
Caption: Supplementary material 3 (XLSX 16 kb)
Genes (35): ACTA1, ANK2, ATP1A2, BAX, CACNA1G, CACNA2D2, CAVIN4, CKM, CORIN, DMD, DUSP4, ERBB3, FAS, GDF15, GPX1, HRC, IRX4, JAK2, KCNH2, KCNJ2, KCNQ1, LDB3, MYH6, MYH7, MYOM2, NRAP, PPP1R3A, PRDM16, PRKX, PYGM, RYR2, SCN2B, SCN5A, TNNT1, ZMAT3
